Source: Rummagene, which extracts columns of genes from supplementary tables. Genes are given as human symbols even where the study used another organism, and not in the table's order.

Genes (13): ABCA4, CEP290, CNGB1, EYS, HARS1, IDH3B, NR2E3, OPA1, PROM1, SEMA4A, TULP1, USH2A, WFS1
Column: ijmm-37-06-1528.nxml--Gene
Caption: data were narrowed down to 4 variants in case#1 and 10 variants in case#2 (**Table I**)  Candidate exome sequence variants in retinal disease-causing genes identified after filtering case#1 and case#2 data against various databasesIDH3BPROM1ABCA4TULP1CEP290CNGB1EYSHARSNR2E3OPA1SEMA4AUSH2AWFS1

Paper: PMC4866957
